Paper: PMC6769726
Gene lists read by software from the paper's tables and supplementary files (Rummagene). Names were converted to human gene symbols, whatever the organism studied; row order is not kept.

Column: cancers-11-01393.nxml--Characteristics
Genes (6): PARP1 CD274 BRCA1 AR HR FOXA1
